Gene lists read by software from the paper's tables and supplementary files (Rummagene). Names were converted to human gene symbols, whatever the organism studied; row order is not kept.

Genes (7): ALDH1A1 GAPDH LGR5 NANOG NOTCH1 POU5F1 WNT1
Column: oncotarget-08-92743.nxml--Gene
Caption: of each marker gene using real-time PCR and specific primers for each gene (Table **1**)  Primers sequences for various genes in real-time PCRALDH1LGR5NANOGOCT4NOTCH1WNT1SECURINGAPDH

Paper: PMC5696218
